Source: Rummagene, which extracts columns of genes from supplementary tables. Genes are given as human symbols even where the study used another organism, and not in the table's order.

Genes (135): FBN2, PRB4, KIT, TYMP, PIGQ, SEMA3E, NRP1, LMTK3, MARCHF8, MINDY4B, DYNC1H1, PLCH1, TMEM121, ZNF185, NBEA, CNTNAP5, TMEM267, UNC79, EPHB1, GPNMB, GPRASP1, SIX3, ADGRE2, MCL1, TNXB, NRXN3, ETV5, SLC41A3, NASP, OTOF, BPI, GPHN, SLC37A3, FBLN5, DPYSL5, SGTB, ADAMTS20, PTTG1IP, FNDC1, ZNF492, RTN3, MUC4, FANCD2, KRTAP10-2, CACNB2, SUCO, TEKT4, AGGF1, GNAQ, CROCC, ADAM9, STIP1, PPIAL4G, CFHR5, CD163L1, MOXD1, TTC21A, RTTN, SEPTIN3, LRFN1, WNK3, CHMP4A, TBC1D22A, ZYG11A, FAM185A, APOBR, ANKRD28, OTUD6A, STAT1, LLGL2, SNAI2, EHD4, ARMC9, UNC13B, CBX5, ASNS, CDX4, CCDC70, MYH4, CHD9, IFNA7, OR2T4, BRD4, LINGO1, SLC31A1, ADAM29, PIK3CA, AFG2A, SLFN5, LHX1, OBSCN, VAV1, NRG2, SIPA1L2, MGAM, IGF2R, TP53, ZSWIM7, NGLY1, EVA1C, SIPA1L3, MICALL1, EFEMP2, PROS1, MRGPRX3, FAT3, CYP2S1, COMP, LRRC41, ROR1, PRTFDC1, PXYLP1, ARHGEF11, PRKAR1B, EML1, ACAD9, ZNF609, EPS8L2, ATP8B1, TTN, ERBB2, RERE, OR4D5, RARG, ZBTB24, PSG5, HCFC1, ZNF566, FBXO6, AMMECR1, ZNF202, ABCD1, XYLB, OSBPL6, ZSWIM8
Column: 13059_2015_657_MOESM9_ESM.pdf-0-Unnamed_1

Genes (40): RTN4IP1, DUSP23, MFN1, FAM221A, ANGEL2, SEPHS1, PREP, PDSS2, ATG5, FAABTP, CCT2, QRSL1, TAX1BP1, ACTL6A, VCF1, MRPS14, SACK1D, CNOT2, MRPL47, MCM3, COP1, CHORDC1, YEATS4, KMT5B, TBC1D15, RBL1, ACTR5, EXT2, SNX3, RBM39, RAB3IP, DHX35, LEMD3, COG1, CTNNBL1, SCAND1, IRS2, DSN1, RPN2, POGK
Column: 13059_2015_657_MOESM6_ESM.pdf-0-C11ORF24

Genes (138): INTS7, LPGAT1, NUAK2, FBXO30, EXT1, HELB, TOR1AIP1, PRR15, TMEM186, IPO9, PEX19, MALSU1, TOMM40L, GMEB2, USP7, MYC, RTEL1, TPD52L2, SDHC, PRPF6, NENF, ACBD6, ZNF598, TXNDC11, CPT1A, SAMD12, LETM2, WDR24, RPUSD1, RAB23, PHF20, TSC2, PLEKHA6, ZHX2, SPAG4, ZNF572, NECTIN4, FZD6, MANBAL, RAB11FIP3, ZNF669, NEK2, NUP42, TIPRL, SEC63, SUCO, SOX13, DTL, EPB41L1, NDUFB10, NUBP1, MTSS1, IVNS1ABP, TMEM135, TRIB1, EEF1A2, ZBTB41, EIF3H, RO60, GGPS1, LPP, MAL2, TSR3, CD46, UCKL1, FAHD1, GLRX2, TELO2, EED, GRHL2, HAGH, TMBIM4, USP21, SPSB3, PPOX, OPTN, IRF2BP2, ARPC5, LMX1B, RASAL2, GSTA4, TRA2A, GFER, SCYL3, ABL2, ST3GAL1, IFT140, NDRG1, ARFGAP1, CIAO3, CLCN7, FLVCR1, HACE1, ZGPAT, TSHZ3, STX6, LRP5, PPP1R15B, MAPKAPK2, HEATR1, LDLRAD3, TMEM138, KLHL7, UCHL5, CYCS, HNRNPA2B1, RALGPS2, PPP2R5A, CPNE1, TPX2, PCMTD2, ARID4B, UBE2I, ALKBH3, KLF10, UNKL, ARL8A, NCSTN, PIGQ, ZNF512B, MRPS34, RHOT2, CEP350, NAT10, DNAJC5, ZHX1, ZNF703, TOMM7, NDRG3, KIFAP3, IKBKE, EIF3M, FOXO3, DST, UCP3, UFC1, TMEM65, NFS1
Column: 13059_2015_657_MOESM5_ESM.pdf-1-HOOK3

Genes (105): PRDX6, ZNF704, TBL3, CREG1, DLGAP4, SMG7, MR1, HHAT, MTR, EMP2, RGS19, FBXL16, UBE2T, MPC2, CPSF6, RBM34, BLCAP, MSRB1, LITAF, KCTD3, CDC73, PTK6, LRP12, GNPTG, CENPL, FCMR, TOR1AIP2, ZBTB37, EDEM3, ZNF496, HELZ2, SPIDR, PLEKHA2, GLUL, RNASEL, ZNF695, NTHL1, RAB40C, TPR, ABAT, CNTN2, COPA, COL20A1, SRMS, GPATCH2, TDRD5, PPP1R12B, NOX4, KCNMB3, WDR90, NUBP2, KISS1, LYPLAL1, ADAMTS4, IRF6, QSOX1, SRC, TRIM11, GNB4, CHRNB3, DEXI, NOXO1, TBCE, MPZL1, TMEM81, KLHDC9, PKD1, TRAF5, NDUFS2, ASPM, IGFALS, IGSF8, CNBD2, ELF3, ZNF124, LAD1, STAR, TATDN3, CTSC, RNPEP, RNF122, NUCKS1, SCCPDH, VAMP4, LIME1, KLHL20, CRAMP1, DHX9, IGSF9, RNF2, CCDC81, TIMM17A, UNC5D, PFKFB2, B3GALNT2, TGIF2, ELK4, YOD1, COA6, TFB2M, CFAP45, LIN28B, FAM20B, CLEC16A, LGR5
Column: 13059_2015_657_MOESM5_ESM.pdf-2-DARS2

Genes (5): CD4, CD2, SLC25A5, CD1A, CD6
Column: 13059_2015_657_MOESM11_ESM.pdf-0-Unnamed_0; 13059_2015_657_MOESM8_ESM.pdf-0-Unnamed_0

Genes (63): SLC31A1, SGTB, ZNF492, KRTAP10-2, LINGO1, OR2T4, TTN, ZSWIM8, PXYLP1, BPI, RTTN, COL12A1, LRFN1, ZBTB24, NASP, FBXO6, DOCK11, NBEA, MINDY4B, SEPTIN3, GPHN, XRCC1, RTN3, ATRX, EVA1C, BRD4, FANCD2, PLEC, CYP2S1, NRP1, ZNF609, ETV5, SLC37A3, ZNF566, UNC13B, ERBB2, ZNF202, ATP8B1, STIP1, PTTG1IP, NRG2, ZYG11A, ADAM29, PROS1, DYNC1H1, RARG, SEMA3E, ROR1, PSG5, LRRC41, CHD9, HCFC1, FAM185A, TBC1D22A, PPIAL4G, ARHGEF11, DPYSL5, MARCHF8, SLC41A3, BRAF, CACNB2, ADGRV1, CBX5
Column: 13059_2015_657_MOESM11_ESM.pdf-0-Unnamed_1

Paper: PMC4440518
